Paper: PMC13446901 (part 2 of 2)
Gene lists read by software from the paper's tables and supplementary files (Rummagene). Names were converted to human gene symbols, whatever the organism studied; row order is not kept.

Column: elife-111508-supp5.xlsx-Randomized_Comparison_-_Combine-List_2_n_2619
Genes (2007): A1BG AADACL3 AANAT AARS1 AATF ABCB9 ABCC10 ABCC5 ABCD4 ABCG2 ABCG5 ABCG8 ABHD17B ABRA ABRAXAS2 ACAP1 ACBD6 ACD ACOT13 ACOXL ACP6 ACSM6 ACTG1 ACTN4 ACTRT2 ACVRL1 ADAM10 ADAM15 ADAM28 ADAM30 ADAM32 ADAMTS1 ADAMTS14 ADAMTS4 ADAMTSL2 ADAP1 ADCK1 ADCY6 ADGRD2 ADGRE1 ADGRG5 ADGRL2 ADGRL4 ADH1C ADH6 ADI1 ADNP ADRA1A ADRA2A AGBL5 AGL AGPAT5 AHNAK AHSA1 AK4 AKT3 ALDH7A1 ALG10B ALPI ALS2 AMACR AMBP AMD1 AMER2 AMHR2 AMPD2 AMPH AMY1C AMY2A ANAPC1 ANAPC5 ANGPT2 ANK1 ANK3 ANKFY1 ANKRD24 ANKRD33 ANKRD34A ANKRD40 ANKRD60 ANO3 ANXA8 ANXA9 AP1S3 AP2S1 AP3M1 AP5S1 APAF1 APBB1IP AQP6 AREL1 ARF6 ARFGEF3 ARHGAP18 ARHGAP33 ARHGAP40 ARHGEF10L ARHGEF2 ARHGEF4 ARL17B ARL6IP4 ARMC7 ARMH2 ARMH4 ARPIN-AP3S2 ARRDC3 ARSB ASAP1 ASAP2 ASB13 ASCC2 ATAT1 ATF6 ATG13 ATG4C ATL1 ATP10B ATP1B1 ATP5F1A ATP5F1D ATP5MC3 ATP5MJ ATP5PF ATP6V0A4 ATP6V1G1 ATP6V1G3 ATP8A1 ATP8B3 ATPAF2 ATRIP ATXN7 ATXN7L3B AVIL AVP AXL B3GALT2 B3GNT8 B4GAT1 BAGE3 BAGE4 BAIAP2 BAP1 BARX2 BBOF1 BCL11B BCL2L2-PABPN1 BCL6 BCL9 BCL9L BECN1 BHLHE22 BICC1 BICD2 BIRC2 BLMH BLTP1 BOD1 BORA BPIFA1 BPY2B BRAP BRD1 BRD4 BRIP1 BTBD3 BTG1 BTNL2 BTNL9 C10orf105 C10orf62 C11orf97 C12orf75 C14orf119 C14orf132 C16orf46 C1QL3 C1RL C1orf226 C1orf35 C2CD2L C2CD4A C5orf47 C6orf136 C8A C8orf33 C9 C9orf153 C9orf57 C9orf72 CA1 CA9 CAB39L CABP2 CACNA1C CALCB CAMLG CAND2 CAPN12 CAPZA1 CAPZA3 CARD19 CARD8 CARNS1 CASD1 CASP7 CATSPER2 CATSPER4 CATSPERZ CAV1 CBR1 CBR4 CBX2 CBX7 CBY3 CCDC124 CCDC13 CCDC154 CCDC158 CCDC166 CCDC169-SOHLH2 CCDC175 CCDC18 CCDC188 CCDC198 CCDC3 CCDC34 CCDC43 CCDC62 CCDC8 CCDC85B CCDC86 CCDC90B CCDC9B CCIN CCKAR CCL1 CCL13 CCL20 CCN4 CCND3 CCNG2 CCNP CCT8 CD14 CD1D CD244 CD27 CD2AP CD300LD CD300LG CD4 CD44 CD58 CD69 CD81 CD83 CDC14A CDC14C CDC37 CDC42BPB CDC6 CDCA3 CDCA5 CDCP2 CDH1 CDKN2C CDPF1 CEACAM1 CEBPZ CEBPZOS CELA3B CELF6 CEP120 CEP126 CEP15 CEP164 CEP192 CEP41 CEP55 CEPT1 CERT1 CES3 CES4A CFAP100 CFAP126 CFAP300 CFAP52 CFAP58 CFAP96 CFAP99 CFHR1 CFHR3 CFI CFLAR CGN CHADL CHD4 CHKB CHL1 CHML CHP2 CHRM5 CHRNA4 CHST15 CIAPIN1 CIB4 CILK1 CIMIP4 CIMIP7 CKAP4 CKLF CLCF1 CLCN1 CLDN15 CLDN19 CLDN22 CLDN3 CLEC12A CLEC14A CLEC18A CLEC18B CLEC19A CLEC2A CLEC2L CLIP2 CLIP3 CLN3 CLP1 CLPSL1 CLPSL2 CLU CLYBL CMIP CMSS1 CMYA5 CNBP CNIH4 CNOT11 CNOT12 CNOT6L CNPY3 CNPY4 CNTFR CNTN6 CNTNAP2 COA8 COG1 COG3 COG8 COIL COL1A1 COL9A2 COL9A3 COLEC12 COMTD1 COPZ2 COQ5 COQ9 CORO1A COX14 COX19 COX4I2 COX6A1 COX7A2 COXFA4L2 CPEB4 CPLANE1 CPLX2 CPLX4 CRADD CRB1 CREB1 CREB3 CREG1 CRISP2 CRMP1 CRTC3 CRYAB CRYBG3 CRYM CSAD CSF1 CSNK1A1L CSPG5 CSRP1 CSRP3 CSTA CSTF1 CTAGE1 CTCF CTRC CTSC CTSG CTSW CXCL13 CXCL2 CXXC5 CYBA CYCS CYP1B1 CYP2A13 CYP2C9 CYP2U1 CYP3A7-CYP3A51P CYP51A1 CYREN CYTH4 DACT1 DALRD3 DAND5 DAPK2 DBNDD1 DCAF11 DCAF13 DCAF16 DCLRE1A DCTN1 DCTN5 DDAH1 DDI1 DDIT4 DDX27 DDX31 DDX39A DDX39B DDX4 DDX50 DDX59 DECR1 DEFB115 DEFB116 DEFB128 DEFB4A DEFB4B DEGS1 DEMA1 DENND10 DENND5A DERA DERL2 DES DGKA DHCR7 DHH DHRS12 DIAPH1 DIS3L DISP2 DLEC1 DLG4 DLGAP2 DLGAP4 DLK2 DLX4 DMXL1 DNAAF1 DNAH5 DNAI1 DNAJB4 DNAJB5 DNAJC16 DNAJC21 DNAJC25-GNG10 DNAJC5G DNAJC6 DNM2 DNPH1 DNTTIP1 DNTTIP2 DOC2B DOK2 DPH1 DPH6 DPH7 DPM2 DRC11 DRC3 DRD3 DRD4 DROSHA DSP DTD2 DTWD1 DUSP12 DUSP2 DYM DYNLRB2 DYNLT1 DYNLT2 DYRK1B EBF3 EBF4 EBLN2 ECEL1 ECM2 ECRG4 ECT2L EDDM3B EDEM1 EDEM3 EDN3 EDRF1 EEF1G EFCAB10 EFCAB3 EFCAB7 EFNA3 EFNB2 EHD1 EHD4 EIF2D EIF3A EIF3D EIF3I EIF4A1 EIF4E1B EIPR1 ELAC2 ELF2 ELMO2 ELOA2 ELOVL2 ELOVL4 EMC10 EMC6 EME1 EMILIN1 EML4 EMP3 ENDOU ENDOV ENTHD1 ENTPD5 ENTR1 EPHA5 EPHX3 EPRS1 EPS8L1 ERC1 ERC2 ERCC3 ERCC4 ERCC8 ERGIC3 ERI1 ERICH4 ERLIN2 ERN2 ESPL1 ETFBKMT ETNK1 ETNK2 EVC2 EXOC1 EXOC3L2 EXOC7 EYA2 EZR F2RL1 FADS2 FADS3 FAF2 FAM111B FAM135B FAM13B FAM161A FAM177A1 FAM180A FAM217A FAM220A FAM241A FAM76A FAM78A FAM81B FAM91A1 FANCA FARSA FBP1 FBXL17 FBXL20 FBXO22 FBXO39 FBXO4 FBXO46 FBXO7 FBXW10 FBXW7 FCER2 FCHSD2 FCN1 FCRLA FDCSP FEM1C FEV FGA FGF19 FGF22 FGFBP1 FGFR3 FGFR4 FHL2 FIZ1 FKBP15 FKTN FLG2 FLI1 FLOT1 FLRT1 FMNL1 FNDC1 FNDC10 FOXA1 FOXA2 FOXC1 FOXD3 FOXH1 FOXI1 FOXI2 FOXN4 FOXQ1 FOXRED2 FRA10AC1 FRMD4B FRS2 FSAF1 FSD1 FSTL4 FUT7 FXYD1 FXYD2 FXYD3 FZD3 GABRG1 GABRP GADD45A GADD45G GADD45GIP1 GAGE8 GAL3ST2 GALM GALNT1 GALNT10 GALNT4 GALP GALR1 GAMT GAR1 GARIN2 GARIN3 GATM GBP1 GCNT2 GDAP2 GFM1 GFRA1 GGA3 GGACT GGTLC1 GH1 GHDC GHRH GHRL GINS3 GINS4 GJB5 GJB7 GJD4 GLDN GLIS2 GLMN GLMP GLS GMNC GMPR2 GNA13 GNA15 GNAI3 GNAS GNB1L GNE GOLGA3 GOLGA6L1 GOLGA6L10 GOLGA8B GOLGA8S GOLT1B GON4L GPAA1 GPANK1 GPAT4 GPATCH11 GPATCH2 GPATCH4 GPHN GPIHBP1 GPN3 GPR141 GPR148 GPR150 GPR155 GPR20 GPR35 GPR75 GPR84 GPSM3 GPT2 GRIA4 GRIP2 GRM2 GRM4 GRM5 GRPEL1 GRPEL2 GRTP1 GSDMB GSN GSTM4 GTF2A1 GTF2H5 GTF2IRD2 GTF3C6 GTSE1 GUCY2D GXYLT1 H1-7 H2AC16 H2AC4 H2AZ2 H3C14 H3C7 H4C16 H4C3 H4C7 H6PD HACD2 HAPLN1 HAPLN3 HARS1 HAUS3 HBE1 HCN4 HDHD5 HEPHL1 HEPN1 HHLA1 HHLA2 HIF1A HIF3A HIGD2A HINT1 HIRA HK2 HMG20B HMGN3 HMGN4 HMSD HMX2 HNRNPA3 HNRNPUL2 HOATZ HOMER1 HOXA11 HOXB2 HOXB3 HOXB9 HOXC13 HPN HPX HRG HS1BP3 HS3ST5 HSPB3 HTR1B HTT HYAL2 HYLS1 ICAM1 ICAM4 IDI1 IFITM3 IFNA14 IFNA17 IFNA21 IFNA5 IFNB1 IFNGR1 IFT20 IFT54 IGF1 IGF2R IGFBP4 IGFBP6 IL10RA IL3 IL32 ILDR1 IMMP2L IMMT IMPA2 IMPG2 INPP5J INSC INSL4 INTS10 INTS2 INTS3 INTS5 INTS8 INTS9 IPPK IQCB1 IQCF6 IQCJ-SCHIP1 IQGAP3 IRF2BP1 IRX5 ISG20 ISOC1 ITFG1 ITGA2B ITGAE ITGAL ITIH1 ITIH3 ITIH4 ITLN2 ITPRIPL1 IVNS1ABP IWS1 JAZF1 JHY JUP KANK1 KANK3 KANSL1L KAT8 KBTBD6 KBTBD7 KCNA3 KCNH5 KCNH6 KCNJ10 KCNK17 KCNK9 KCNRG KCTD12 KCTD18 KCTD21 KCTD9 KHDRBS2 KIAA0513 KIAA0825 KIAA0930 KIAA1549 KIAA1958 KICS2 KIF19 KIFBP KIFC3 KIRREL1 KLF13 KLF9 KLHDC2 KLHL20 KLHL27 KLHL5 KLHL9 KLK11 KLK4 KLRC2 KLRC3 KLRC4 KLRG1 KLRG2 KMO KNCN KPNA5 KRABD2 KRT24 KRT27 KRT5 KRT6B KRT75 KRT77 KRT78 KRT9 KRTAP1-3 KRTAP13-3 KRTAP19-6 KRTAP23-1 KRTAP4-7 KRTAP8-1 KRTDAP KTN1 LACTBL1 LAMA2 LAMTOR4 LARP1 LAT2 LBH LCE1E LCE1F LCN15 LEFTY2 LEMD2 LETM1 LGALS9 LHX9 LIF LIG1 LILRB1 LIMCH1 LIN52 LINGO3 LIPA LIPM LIX1 LMF2 LMNA LNPK LOC102723407 LOC102724560 LOC102724594 LPA LPAR6 LRFN5 LRG1 LRIF1 LRIG3 LRP12 LRP2 LRP4 LRRC2 LRRC41 LRRC45 LRRC55 LRRC63 LRRC75B LRRCC1 LRRFIP1 LRRK2 LRTM2 LSM10 LSM12 LSM14A LSM2 LSM5 LSR LTF LTN1 LUC7L LY6D LY6G6D LYPD4 LYRM1 LYSMD4 LYST LYZL2 MAB21L1 MACIR MAD2L1BP MAEA MAF MAML2 MAN1A2 MAP2K7 MAP3K11 MAP3K19 MAP9 MAPK8 MAPKAPK2 MARS2 MAS1L MAST2 MAST4 MATCAP1 MATN2 MBIP MBNL2 MCC MCCC2 MCM3 MCM6 MCOLN1 MDGA1 MED10 MED15 MED18 MED26 MEIOB MEP1A MEPCE METTL18 METTL22 METTL23 METTL25B METTL5 MIA2 MICA MICAL2 MICALL2 MIEF2 MIER1 MIGA2 MIS12 MIS18BP1 MISO1 MIXL1 MKLN1 MKNK2 MLC1 MLEC MLH3 MLN MMP17 MMP24 MMP7 MOCS3 MOGAT1 MORN4 MPLKIP MPND MPPED2 MPST MPV17L MPZL1 MRAP MRGPRX2 MRGPRX3 MRPL24 MRPL39 MRPL47 MRPS25 MRPS33 MRPS6 MRPS7 MS4A5 MS4A6E MSH5 MSTO1 MT1X MTAP MTARC1 MTERF1 MTFR2 MTG1 MTG2 MTHFD2 MTR MTREX MUC4 MUC7 MYBPC3 MYH10 MYH7B MYL3 MYL7 MYLIP MYO1C MYO1D MYO1F MYO3A MYO6 MYO9A MYO9B MZT2B NAA16 NANOG NAPG NAT8 NBN NBPF19 NCAPD3 NCAPG2 NCBP2 NCEH1 NCF2 NCF4 NCKAP5L NCOR2 NDUFA12 NDUFA5 NDUFAB1 NDUFB3 NDUFS3 NEDD4L NEFL NEMP1 NEMP2 NENF NET1 NEU2 NICOL1 NIPAL3 NIPBL NKAIN2 NKX1-1 NKX2-8 NLGN4Y NLRC3 NME8 NMRK2 NOAZFP NOC3L NOL7 NOMO2 NOP56 NOSTRIN NOTCH1 NPHP1 NPIPB3 NPIPB5 NPR3 NPSR1 NR0B2 NR1H4 NR2C2AP NRDE2 NRG3 NRROS NSRP1 NT5DC1 NUAK2 NUCKS1 NUDT12 NUDT13 NUDT16 NUDT16L1 NUDT2 NUDT7 NUMBL NUP133 NUP37 NUSAP1 NUTM1 NXPH2 NXPH4 NXT1 OAT OBSL1 OCA2 ODAD2 ODF1 OGFOD1 OGG1 OGN OMP OR10A3 OR10A4 OR12D3 OR13C3 OR13F1 OR14I1 OR1D2 OR1J1 OR1N1 OR2A1 OR2A14 OR2A25 OR2G2 OR2K2 OR2L3 OR4A47 OR4C13 OR4D11 OR4N5 OR4S1 OR51A2 OR51A4 OR51V1 OR52A1 OR52K2 OR56A3 OR5AS1 OR5AU1 OR5D16 OR5W2 OR6F1 OR7A5 OR7D4 OR8B8 OR8U1 OR8U9 ORC3 OSBPL5 OSBPL6 OSCP1 OTUD7B P3H2 P3H3 P4HA1 P4HB PACC1 PACRG PACRGL PAF1 PAFAH1B2 PAK1IP1 PALM2AKAP2 PALS1 PANK4 PAPOLB PAQR5 PAQR8 PARD6A PARD6G PARP11 PARP4 PARVG PATE4 PAX1 PC PCDH15 PCDH18 PCDH7 PCDHA12 PCDHGC4 PCGF2 PCK1 PCNA PCOLCE PCSK1 PCTP PCYOX1 PDC PDCD10 PDCD6 PDGFC PDHX PDIA6 PDLIM4 PDP1 PELO PET117 PEX10 PEX11B PEX39 PFKP PFN1 PGAP1 PGAP4 PGF PGLYRP3 PGM2L1 PGPEP1 PHC2 PHF20 PHF3 PHKG2 PHLPP1 PHYH PI4K2A PIAS2 PIERCE2 PIGK PIGN PIGZ PIK3C2B PIK3R3 PILRA PIN1 PINX1 PITPNA PJVK PKHD1 PKM PKNOX2 PKP1 PLA2G10 PLA2G4A PLA2G4D PLA2G4E PLA2G5 PLCB1 PLCB2 PLCB3 PLEKHA4 PLEKHA7 PLN PLPP2 PLPP3 PLPP4 PLPP5 PMFBP1 PNMA1 PNMA2 PNMA8B PNO1 PNPLA6 PNPLA7 PNPLA8 PNPT1 POFUT1 POFUT4 POLDIP3 POLI POLK POLQ POLR1E POLR2C POLR2J POLR2J3 POLR3E POMC POMGNT2 POMK POMT1 POP7 POTEB2 POTEE POTEH POTEJ POU4F3 PPAN-P2RY11 PPIAL4F PPIL1 PPM1G PPM1J PPP1R12A PPP1R1B PPP3R1 PPP4C PPP5C PRAC1 PRAMEF1 PRAMEF11 PRAMEF12 PRAMEF18 PRAMEF6 PRAMEF7 PRC1 PRDM10 PRDM7 PRDM9 PRDX3 PREPL PRF1 PRIMPOL PRKAA1 PRKAG1 PRKCD PRMT1 PROK1 PROM2 PROS1 PRPF19 PRPF38B PRR23D2 PRRC2A PRRC2C PRRX1 PRSS12 PRSS38 PRSS51 PRSS58 PRX PSG2 PSG3 PSKH1 PSMA1 PSMA8 PSMD1 PSMD13 PSMD8 PSME1 PSME2 PSMG2 PSPH PTCD2 PTCRA PTER PTGER3 PTGES3L PTK2B PTP4A1 PTPN23 PTPRF PTPRS PTX3 PTX4 PUSL1 PVALEF PXDC1 QRFPR R3HDM2 R3HDML RAB11B RAB18 RAB1A RAB35 RAB3B RAB4A RAB4B RAB7A RAB8A RABAC1 RABGGTA RAD23B RAD9B RAG1 RAI1 RANBP2 RARS1 RASA1 RASAL3 RASD2 RASGEF1C RASSF2 RASSF3 RASSF6 RAVER1 RBBP4 RBBP5 RBFA RBL1 RBM11 RBM4B RBMY1A1 RBP5 RCL1 RCOR2 RD3 RDH8 RECQL REEP1 REEP6 RELCH REST RETSAT REX1BD RFPL4B RFTN1 RGL1 RGMA RGPD5 RGS10 RGS11 RHAG RHBDL2 RHCG RHEX RHOH RHPN2 RIMS4 RIN2 RIOX2 RLBP1 RLN2 RLN3 RMP64 RNASEH2B RNASEL RNASET2 RNF11 RNF13 RNF135 RNF14 RNF144B RNF151 RNF2 RNF207 RNF216 RNF25 RNF43 RNF5 RNPS1 ROCK1 ROGDI RORA RORC RPA3 RPH3AL RPL14 RPL18 RPL22 RPL36 RPL3L RPRM RPS10-NUDT3 RPS24 RPS29 RPS5 RRAS RRN3 RRP1 RRP1B RSPH1 RTN4RL1 RTN4RL2 RUNDC3B RUSF1 S100A16 S100A4 S1PR1 SAA1 SACK1F SACK1H SANBR SAR1A SARDH SATB1 SAXO4 SAXO5 SC5D SCAF1 SCAMP2 SCARF2 SCCPDH SCG3 SCGB3A1 SCUBE1 SCYL2 SDF2L1 SDS SDSL SEC14L6 SELE SELENON SELENOW SEMA3D SEMA5B SEPTIN1 SERINC5 SERP2 SERPINA10 SERPINB5 SERPINB8 SERPINF1 SERTM1 SESN2 SETD4 SETSIP SEZ6 SF3A1 SFXN4 SGK2 SGO1 SGSM1 SGSM3 SH2B1 SH2D2A SH3GL3 SH3PXD2A SHC3 SHCBP1L SHH SHLD2 SHOC1 SIAH3 SIGLEC11 SIL1 SIPA1L3 SIRAL1 SIX3 SKAP2 SLAIN1 SLAIN2 SLC11A1 SLC13A5 SLC16A5 SLC17A9 SLC20A1 SLC23A3 SLC25A35 SLC25A42 SLC25A44 SLC25A46 SLC25A47 SLC26A3 SLC27A4 SLC28A1 SLC30A10 SLC30A2 SLC31A1 SLC35E2B SLC35F3 SLC38A3 SLC39A4 SLC41A1 SLC44A4 SLC45A2 SLC49A4 SLC4A1 SLC4A9 SLC5A5 SLC6A18 SLC7A1 SLC9A1 SLF2 SLFN5 SLITRK3 SLITRK5 SLK SLX4 SMAD2 SMARCB1 SMCO2 SMG5 SMG6 SMG7 SMIM22 SMU1 SNAP91 SNRNP48 SNRPB2 SNRPD1 SNRPN SNX22 SNX32 SOCS7 SOWAHA SOX21 SOX6 SP140 SPACA9 SPAG6 SPARC SPART SPATA12 SPATA22 SPATA31C1 SPATA32 SPATA9 SPCS2 SPDYE4 SPDYE6 SPIB SPIC SPINK1 SPINT4 SPMIP9 SPNS2 SPON1 SPOPL SPX SRGAP3 SRI SRP72 SRRT SRSF12 SRSF5 SRSF8 SS18L2 SSBP3 SSNA1 SSPN ST13 ST6GALNAC1 ST6GALNAC2 ST8SIA3 STAC STAG3 STARD6 STARD7 STAT1 STAT3 STAU1 STEAP4 STH STK17B STK24 STK32B STMN1 STOML2 STOML3 STRADB STRAP STRIP1 STX16 STX17 STXBP3 STXBP5 STYK1 STYX SUCLG1 SUCLG2 SUFU SULT1A1 SULT2B1 SULT4A1 SULT6B1 SUMF1 SUMO4 SYCE1 SYN2 SYNGR4 SYNJ2 SYNJ2BP SYNPO2L SYS1 SYT5 TAAR2 TAB1 TACC2 TACSTD2 TADA1 TAF5L TAOK3 TAS1R2 TATDN3 TAX1BP1 TBC1D19 TBC1D2B TBC1D3B TBC1D3F TBC1D9 TBL1XR1 TBL3 TBR1 TBX21 TCAF2 TCIM TCL1B TCN1 TCN2 TDG TDRD1 TDRP TECPR2 TECRL TECTB TEDC1 TEFM TENT4B TENT5B TEX261 TEX44 TFAP2C TFEC TFR2 TGFB1 TGIF1 THAP12 THEM4 THEM6 THRB THSD7A TIMM10 TIMM44 TIPE2 TIPRL TLN2 TLX3 TM2D2 TM6SF1 TMA7 TMC5 TMED1 TMED10 TMEM114 TMEM115 TMEM139 TMEM140 TMEM144 TMEM145 TMEM156 TMEM161B TMEM179 TMEM186 TMEM202 TMEM233 TMEM238L TMEM25 TMEM250 TMEM266 TMEM273 TMEM278 TMEM38B TMEM50A TMEM50B TMEM59L TMEM87B TMEM88 TMEM8B TMEM92 TMIGD1 TMPRSS11E TMPRSS13 TMPRSS4 TNFRSF11B TNFRSF12A TNFSF13B TNFSF4 TNNT2 TNNT3 TNP1 TOM1L1 TOR1A TP53TG3C TP53TG3E TPH1 TPM4 TPST2 TPTE2 TRAPPC6A TRAT1 TRDN TREML4 TRG TRHDE TRIB2 TRIL TRIM15 TRIM26 TRIM3 TRIM4 TRIM46 TRIM60 TRIM71 TRIML2 TRIP10 TRMT6 TRNAU1AP TRPC4AP TRPC7 TRPS1 TRPV5 TRPV6 TSEN54 TSHZ1 TSLIG1 TSLIG2 TSPAN14 TSPAN18 TSPAN9 TSPO TSPY3 TSPY4 TSPY8 TTC29 TTC33 TTC39C TTF1 TTLL1 TTLL8 TUBA4A TUBB TUBB8 TUBGCP4 TUFT1 TULP3 TUT7 TVP23A TXK TYR UBA2 UBAP1L UBAP2L UBE2D2 UBE2N UBE2V1 UBE2W UBIAD1 UBQLN4 UBR4 UBXN11 UBXN4 UCN3 UFM1 UGGT1 UGP2 UGT1A10 UGT1A7 UGT2B15 UGT2B17 UGT3A1 ULBP3 UMODL1 UMPS UNC5C UPF3A UPK1B UPP1 UQCRFS1 URB1 URGCP UROD UROS USF1 USF2 USH1C USP1 USP17L2 USP17L23 USP17L24 USP21 USP39 USP50 UST UTP4 UTP6 UTRN VAMP5 VAMP7 VCAM1 VCAN VDR VIPR1 VKORC1L1 VNN2 VPS13C VPS26A VPS45 VSIG10 VSTM1 VSTM2B VWA1 VWA5B1 WBP2NL WBP4 WDFY2 WDR35 WDR47 WDR74 WDR88 WFDC6 WFDC8 WHAMM WNT5B WNT9B WSCD1 XKR3 XKR6 XPA XPO4 XXYLT1 YDJC YIF1A YTHDF3 ZAP70 ZBTB16 ZBTB20 ZBTB22 ZBTB26 ZBTB38 ZBTB39 ZC3H12D ZCCHC10 ZCCHC4 ZCCHC8 ZDHHC4 ZDHHC5 ZEB2 ZFP28 ZFP90 ZFPM1 ZFYVE9 ZGPAT ZIC5 ZMYM4 ZNF132 ZNF135 ZNF202 ZNF205 ZNF221 ZNF234 ZNF239 ZNF253 ZNF26 ZNF263 ZNF282 ZNF30 ZNF331 ZNF383 ZNF385A ZNF385D ZNF414 ZNF43 ZNF444 ZNF480 ZNF485 ZNF488 ZNF492 ZNF559-ZNF177 ZNF566 ZNF57 ZNF578 ZNF582 ZNF587 ZNF593 ZNF599 ZNF600 ZNF605 ZNF614 ZNF615 ZNF626 ZNF644 ZNF654 ZNF660 ZNF681 ZNF682 ZNF697 ZNF7 ZNF705A ZNF710 ZNF726 ZNF728 ZNF738 ZNF76 ZNF791 ZNF860 ZNG1F ZNHIT2 ZSCAN12 ZSCAN30 ZSCAN31 ZSWIM7

Column: elife-111508-supp5.xlsx-Randomized_Comparison_-_Combine-List_3_n_2619
Genes (2026): AAAS AAMDC AASS ABCA4 ABCB1 ABCC10 ABHD1 ABHD12B ABHD17C ABHD3 ABO ACACA ACBD5 ACBD6 ACKR1 ACO2 ACP5 ACSS2 ACTC1 ACTG1 ACTR3B ACTRT2 ACY1 ADAD1 ADAM19 ADAM7 ADAMTS1 ADAMTS19 ADAMTS20 ADAMTS6 ADAMTSL2 ADCK2 ADCYAP1R1 ADGRE5 ADNP2 ADORA2B AEBP1 AFF1 AFG3L2 AGAP1 AGPAT1 AGR2 AGR3 AGXT AHCTF1 AHNAK AHRR AIDA AIP AIPL1 AKAP5 AKIRIN1 AKIRIN2 AKNA AKR1C2 AKT3 AKTIP ALDH2 ALDOA ALG11 ALG14 ALG3 ALG6 ALG9 ALKBH1 ALKBH2 ALMS1 ALPK2 ALX4 AMBN AMBP AMBRA1 AMD1 AMFR AMMECR1L AMOTL2 ANAPC1 ANAPC2 ANAPC5 ANAPC7 ANGPT2 ANGPT4 ANGPTL1 ANKIB1 ANKK1 ANKRD18B ANKRD30B ANKRD30BL ANKRD55 ANKS1B ANO2 ANO3 ANXA2 ANXA5 ANXA8L1 AP1S1 APEH APELA APOBEC1 APOLD1 AQP12A AQP4 AQP6 AQP7 AQP9 ARF1 ARHGAP24 ARHGAP28 ARHGAP45 ARHGAP8 ARHGEF10L ARHGEF39 ARIH2 ARL2BP ARMC1 ARMC5 ARPC5 ARRDC5 ASAP1 ASB17 ASB7 ASF1B ASPDH ASPHD2 ATF1 ATF4 ATF7IP2 ATG13 ATG2A ATG4B ATOH8 ATP11B ATP12A ATP1A4 ATP5F1E ATP5MF-PTCD1 ATP6V0A2 ATP6V0C ATP6V1C2 ATP6V1F ATP8B1 ATXN1L AUNIP AURKAIP1 AURKB B2M B3GALT4 B3GAT1 B4GALT1 B4GALT3 B9D2 BACE2 BAG2 BAGE5 BAMBI BARHL2 BATF2 BAZ1A BBOF1 BBS7 BCAT1 BCKDHA BCL11A BCL2 BCL2L14 BCL6B BCL7C BDKRB2 BET1 BGLAP BHMT BICD1 BIK BIRC3 BIRC5 BKGD BLID BMERB1 BNC2 BNIP3L BOLA2 BPY2C BRD2 BRD8 BRF2 BSPH1 BTAF1 BTBD16 BTBD19 BTF3L4 BTG2 BTG4 C10orf53 C12orf56 C12orf75 C14orf132 C14orf39 C15orf40 C17orf100 C18orf54 C19orf44 C1QC C1S C20orf173 C20orf204 C2CD5 C3orf80 C4orf33 C5orf15 C6orf62 C7orf25 C8G C8orf82 C9orf153 CA2 CABLES1 CABLES2 CABP7 CACNA1A CACNB1 CACNB2 CACNG3 CACNG8 CALCA CALD1 CALHM2 CALHM6 CALML6 CAMK1 CAMK2D CANT1 CAPN10 CAPN11 CAPNS1 CAPSL CARD6 CARMIL3 CARNS1 CASC3 CASP10 CASP6 CATSPER1 CAV2 CBLN1 CBX8 CCDC102A CCDC106 CCDC117 CCDC126 CCDC157 CCDC169 CCDC190 CCDC191 CCDC24 CCDC32 CCDC43 CCDC60 CCDC89 CCDC92B CCHCR1 CCL17 CCL28 CCL4 CCL8 CCM2 CCNC CCND1 CCNP CCPG1 CCR10 CD1C CD1D CD4 CD52 CD72 CD74 CD81 CD8A CD9 CDC14B CDC23 CDC25A CDC37L1 CDCP1 CDH11 CDH18 CDHR2 CDHR5 CDK11B CDK19 CDK2AP1 CDK2AP2 CDK3 CDK5R1 CDR2 CDRT4 CDT1 CDY2A CEACAM7 CELF2 CEMIP CEMIP2 CENPL CENPU CEP120 CEP15 CEP164 CEP19 CEP55 CEP76 CEP85 CERS4 CFAP126 CFAP141 CFAP36 CFAP46 CFL2 CGB2 CGB5 CGGBP1 CHAC2 CHCHD3 CHFR CHMP4B CHMP5 CHRNE CINP CKS2 CLBA1 CLCA1 CLCN2 CLDN12 CLDN4 CLEC18C CLEC2L CLIC1 CLINT1 CLN5 CLN8 CMSS1 CNBD2 CNBP CNGA4 CNMD CNOT12 CNOT6 CNPY2 COA4 COA6 COL11A1 COL5A1 COL8A1 COLEC11 COMMD3 COPZ1 COQ3 CORO2B COX4I1 COX7A1 CPA3 CPA6 CPEB2 CPLANE2 CPN2 CPSF1 CPSF4 CRB2 CRBN CRISPLD1 CRISPLD2 CRKL CRNKL1 CRTAM CRYBB3 CRYGS CSMD1 CSN3 CSNK1G1 CSNK1G2 CSNK1G3 CSPG5 CSPP1 CSRNP3 CST4 CTNNA1 CTRC CTSE CTSG CUEDC1 CUX1 CWF19L1 CXCL11 CXCL17 CXCR4 CYB5R2 CYLC2 CYLD CYP11A1 CYP24A1 CYP27C1 CYP2C18 CYP2C8 CYP4F2 CYP4X1 CYP8B1 CYTH2 DACH1 DAD1 DCAF11 DCAF15 DCAF16 DCAF5 DCDC2B DCP2 DCPH1 DCXR DDR1 DDRGK1 DDT DDX1 DDX25 DDX39A DDX47 DDX5 DEFB105B DEFB112 DEFB125 DENND4C DENND5B DEPDC1 DEPDC4 DERA DESI1 DGKE DHCR7 DHDDS DHRS4L2 DHRS7C DHX16 DHX34 DHX9 DIMT1 DIPK2A DIRAS3 DIS3 DKK2 DLEC1 DLEU7 DLGAP3 DLST DLX4 DMPK DMTN DNAAF2 DNAAF4 DNAH11 DNAH3 DNAI3 DNAJB8 DNAJC12 DNAJC18 DNAJC25 DNAJC28 DNAJC5B DNASE1L3 DNMT1 DNPH1 DNTTIP1 DNTTIP2 DOC2B DOK5 DPAGT1 DPT DPY30 DPYSL4 DSE DSN1 DTWD2 DUSP2 DYDC1 DYNC1LI1 DYNC1LI2 DYNLRB1 DYNLT2B DYNLT5 DYSF DZIP1L E2F1 E4F1 EBLN1 EBPL ECM1 EDC3 EDN2 EED EFCAB12 EFCAB6 EFCAB7 EFR3A EGLN1 EGR3 EHD4 EIF2AK2 EIF3L EIF3M EIF4A2 EIF4G1 EIF5 ELAPOR1 ELAVL2 ELF3 ELK4 ELMO2 ELMOD3 ELOVL5 ELP3 ELP4 EMID1 EML3 EML5 EMX1 EMX2 ENC1 ENDOG ENO1 ENTPD1 ENTPD3 ENTPD8 EPB41 EPCAM EPGN EPPIN-WFDC6 ERBB2 ERCC8 EREG ERMN ERVW-1 ESB3 ESR1 ESYT2 EVC2 EVI5 EWSR1 EXOC3L4 EXOSC2 EXOSC6 EXT1 EXTL3 EYA2 FABP5 FAH FAIM2 FAM111A FAM124A FAM161A FAM174C FAM193B FAM209B FAM216A FAM216B FAM222A FAM229B FAM25A FAM25G FAM53C FAM86B1 FAM89A FANCG FANCM FASN FASTKD5 FAT2 FAU FBP1 FBXL22 FBXL7 FBXO27 FBXO45 FBXW4 FCN2 FCRL5 FDXACB1 FEM1C FEZF1 FGF21 FGF3 FGFR4 FHIT FHL2 FIBCD1 FIG4 FIP1L1 FIZ1 FKBP11 FLAD1 FLCN FLG FLII FLVCR2 FMN1 FMNL2 FMO2 FNDC4 FNDC7 FNIP1 FNIP2 FOLR1 FOLR3 FOXA2 FOXI2 FOXP2 FOXRED1 FPR2 FRAT1 FRAT2 FRK FRMPD1 FRY FSHB FUBP3 FUOM FUT3 FUT7 FXR1 FXYD2 FYN FZD5 FZD6 FZD8 FZD9 G2E3 G3BP2 GABBR2 GABRB2 GABRB3 GABRG1 GADD45GIP1 GALK2 GALNT1 GALNT10 GALNT17 GALNT7 GALNTL5 GALNTL6 GALP GAP43 GAREM2 GAS2L1 GATA5 GATC GBX2 GC GCC2 GCKR GCNT4 GCSH GDF10 GDF15 GDI2 GEMIN7 GFPT1 GFRA2 GGA2 GGCT GGH GGTLC3 GHR GHRL GIGYF1 GIMD1 GIPC1 GJA4 GJB7 GLIPR1 GLIPR1L1 GLIS2 GLT8D1 GMEB1 GMFB GMNC GNAO1 GNAQ GNAT2 GNE GNRH1 GOLGA6L6 GOLGA8Q GOLIM4 GOLM2 GOLT1A GP1BA GP1BB GPANK1 GPATCH2L GPD1 GPD1L GPI GPR135 GPR137 GPR179 GPR32 GPR61 GPRC6A GPSM2 GPT GRAMD1A GRHPR GRIN2A GRIN2B GRIN3A GRIP1 GRIP2 GRK6 GRXCR2 GSG1L GSPT1 GSTA3 GSTA5 GSTM2 GTF2A1L GTF2A2 GTF2H4 GTPBP4 GUCA1C GYS2 GZF1 H1-2 H1-3 H1-7 H2AC17 H2AC18 H2AC25 H2AC7 H2AZ2 H2BC13 H2BC17 H3-5 H3C1 H4C15 H4C8 HACD4 HACL2 HAGHL HAO1 HAPLN2 HASPIN HAUS2 HBA1 HBS1L HCAR3 HCN1 HDAC4 HERC1 HEXIM1 HGFAC HHIPL2 HK2 HLA-DOA HLA-DOB HLA-DPB1 HLA-DQB2 HLA-DRB4 HLA-E HLF HMGN3 HNF1B HNF4G HNRNPA1L2 HNRNPA3 HNRNPAB HNRNPUL1 HOXA10 HOXB9 HOXC9 HOXD12 HOXD3 HP HPCA HPCAL1 HPGDS HPR HRK HS1BP3 HS3ST3A1 HSD17B11 HSD17B7 HSF4 HSF5 HSPB1 HSPB7 HTT HYCC1 HYDIN HYPK ICOS ID3 ID4 IDE IDH3A IDUA IER2 IER3 IFI16 IFI44L IFIT5 IFITM1 IFITM2 IFRD2 IGF2 IGFBP4 IL12RB1 IL17A IL17RD IL23A IL25 IL33R IL36A IL6R IL7 IL9R ILDR1 INCA1 INHBC INO80D INPP1 INPP5K INSIG1 INSM2 INTS12 IQCB1 IQCF2 IQGAP3 IQUB IRAG1 IRAK3 IRF5 ISG15 ISG20 ISYNA1 ITCH ITGA3 ITGAV ITGB1BP1 ITPRIPL1 ITSN1 IVNS1ABP JAKMIP2 JAML JPH2 KANSL2 KAZN KBTBD2 KCNA5 KCNAB3 KCNC1 KCND3 KCNE4 KCNH5 KCNIP2 KCNIP4 KCNJ18 KCNJ2 KCNJ9 KCNK10 KCNK16 KCTD12 KCTD15 KDM1B KDM4B KEAP1 KIAA0586 KIAA0825 KIAA1328 KIAA1614 KIAA1958 KIAA2012 KIF14 KIF19 KIF26A KIF3C KIF5A KIR2DS1 KIR3DL3 KISS1 KLC3 KLF16 KLF17 KLF2 KLHL12 KLHL20 KLHL3 KLHL32 KLHL8 KLK1 KLLN KLRC1 KLRC4-KLRK1 KLRD1 KRAS KREMEN1 KRT12 KRT2 KRT3 KRT33B KRT5 KRTAP1-1 KRTAP1-4 KRTAP10-8 KRTAP19-6 KRTAP2-1 KRTAP20-4 KRTAP24-1 KRTAP5-10 KRTAP5-2 KRTAP5-8 KRTAP9-3 KYAT3 L1TD1 L3MBTL4 LAMB2 LANCL2 LARGE1 LARGE2 LARP4 LARP7 LARS1 LATS1 LCE1D LCLAT1 LCN12 LEFTY2 LEPROT LGALS1 LGALS13 LGALS2 LGI3 LHFPL3 LHX3 LHX6 LILRB4 LIMS1 LIN28B LINGO3 LINS1 LIPC LIPH LIPM LKAAEAR1 LMAN1 LMBRD1 LMLN LMNA LMNB2 LOC102723407 LPAR3 LPCAT1 LPCAT2 LPGAT1 LRAT LRBA LRFN1 LRFN3 LRMDA LRP2BP LRP3 LRPPRC LRRC19 LRRC25 LRRC32 LRRC34 LRRC37A3 LRRC37B LRRC42 LRRC46 LRRC52 LRRC59 LRRC70 LRRC75A LRRC8A LRRC8B LRRC9 LSM10 LSM8 LSR LTB LTB4R2 LTBP2 LUC7L2 LURAP1 LY6G5C LYPD2 LYPD3 MACC1 MAEA MAFA MAFF MAFG MAN1B1 MAN2C1 MANBA MANF MAP3K10 MAP3K14 MAP3K6 MAP3K7 MAP3K9 MAP4K3 MAPK11 MAPK8IP1 MAPK8IP2 MAPK8IP3 MAPKAPK3 MARK2 MAT1A MAZ MB21D2 MBD3L1 MBIP MBL2 MBNL2 MC3R MCCC2 MCCD1 MCHR2 MCM3AP MCPH1 MDH1B MDP1 MED23 MED28 MED31 MED4 MED9 MEGF8 MEIKIN MEST METTL1 METTL18 METTL24 METTL25 MFAP3 MFSD11 MFSD6 MIB2 MIER2 MINAR1 MIS18BP1 MIX23 MKKS MKS1 MLIP MLXIPL MMADHC MME MMP10 MMP23B MMP8 MNDA MOB1B MOB3A MOB3B MOG MORN1 MORN2 MORN5 MOV10L1 MPG MPP2 MPP4 MPZL1 MRC1 MREG MRFAP1L1 MRPL24 MRPL32 MRPL42 MRPL44 MRPL47 MRPS15 MRPS17 MRPS27 MS4A12 MSX2 MT1M MTARC2 MTERF4 MTF2 MTFR1 MTMR14 MTMR7 MTNR1B MTPAP MUC2 MUS81 MVB12B MXD3 MXRA7 MYBBP1A MYBPC1 MYCBP MYCBPAP MYH14 MYH7 MYO18B MYO1C MYOC MYT1 MZT1 NABP2 NANOS3 NANS NAPB NAT14 NAT2 NAT8 NAXE NCALD NCBP2AS2 NCOA5 NCOR1 NDUFA12 NDUFA13 NDUFS8 NEBL NECTIN3 NECTIN4 NEK5 NEK9 NFAM1 NFAT5 NFATC4 NFIB NFKBIL1 NFYA NGB NGFR NGLY1 NHLH2 NHSL3 NIBAN1 NIF3L1 NINJ1 NIPA2 NIPSNAP3A NKX2-4 NLRP11 NLRP14 NLRP7 NLRX1 NME9 NMNAT3 NMT2 NOBOX NOC3L NOD1 NOD2 NODAL NOL10 NOL3 NOP10 NOP2 NOVA1 NOX3 NOX5 NPBWR2 NPEPPS NPIPA5 NPIPB3 NPIPB5 NPM1 NPM3 NPPB NPR1 NPY5R NR1H3 NR4A2 NRCAM NRDC NSA2 NSF NSMCE3 NT5C1A NT5DC1 NTN1 NTNG2 NTRK2 NUDC NUDT1 NUDT18 NUDT2 NUP133 NUP153 NUP42 NUP85 NUSAP1 NUTM2B NWD1 OASL OBP2A OBP2B ODF1 OGFOD3 OGFR OLA1 OPA1 OPLAH OR10A5 OR10K1 OR10K2 OR10P1 OR10Q1 OR10S1 OR10W1 OR10Z1 OR11A1 OR11H2 OR11L1 OR1L1 OR2A1 OR2A4 OR2G3 OR2M3 OR2M5 OR2T1 OR2T34 OR4A15 OR4C46 OR4F15 OR4F3 OR4F5 OR4F6 OR4K1 OR4K17 OR4N2 OR51B5 OR52E4 OR5T2 OR6K2 OR7C1 OR8J3 OR9A4 OR9G9 ORC6 ORM1 OSBPL3 OSGIN2 OSTF1 OTOA OTOF OTOP2 OTUB1 OTX1 P3H2 PACRGL PACSIN1 PAF1 PAK2 PALLD PALM3 PAQR7 PAQR9 PARD3 PARD6B PARP2 PARP4 PATL2 PAX2 PAX3 PBLD PBX2 PC PCBD2 PCBP2 PCDHA5 PCDHAC1 PCDHB6 PCDHB9 PCDHGA3 PCDHGB6 PCDHGB7 PCM1 PCMT1 PCMTD2 PCNX1 PCP4L1 PCYT2 PDCD11 PDCL PDCL3 PDE12 PDGFC PDGFRB PDIA6 PDILT PDX1 PDZD2 PDZD7 PEMT PEPC PEX14 PFDN5 PGGT1B PGK2 PGM2L1 PGPEP1 PHACTR2 PHB2 PHF12 PHF14 PHF24 PHF5A PHOSPHO1 PIERCE2 PIGC PIGK PIK3CB PIK3CD PIKFYVE PITX1 PIWIL2 PIWIL4 PKHD1 PKN3 PKP3 PLA2G2D PLA2R1 PLEK PLEKHA3 PLET1 PLGLB2 PLK2 PLPPR1 PM20D2 PMAIP1 PMEPA1 PMFBP1 PNMA8B PNP PNPLA1 PODXL POLN POLR3C POLR3G POLR3K POP5 POR POSTN POTEB2 POTEI POU4F1 POU5F2 PPAN PPARA PPARGC1A PPFIA2 PPIF PPIP5K1 PPM1M PPP1CC PPP1R8 PPP2R5B PPP4R1 PPP4R3B PPT1 PRAMEF2 PRDX2 PRG2 PRKAA2 PRKAR1B PRKAR2A PRKCD PRKCSH PRKDC PRKG1 PRMT9 PROCA1 PRODH2 PROP1 PROSER2 PRR11 PRR13 PRR18 PRR3 PRR36 PRR5 PRRC2B PRSS48 PRSS50 PRXL2A PSG3 PSG9 PSMB10 PSMB4 PSMB7 PSMD12 PSORS1C2 PSTPIP2 PTAR1 PTCH1 PTCRA PTEN PTF1A PTK2 PTK7 PTPDC1 PTPN7 PTPRS PWP1 PXDN PYDC1 PYGM PYHIN1 PYM1 PYY QDPR QPCTL QRSL1 R3HDML RAB13 RAB21 RAB22A RAB28 RAB33B RAB3GAP2 RAB8B RABEP2 RABL2B RABL6 RAD51B RADIL RAET1L RAG2 RANBP1 RANBP9 RANGRF RAP1B RAPGEF1 RAPGEF2 RAPGEF5 RARA RARRES1 RASA3 RASAL3 RASGEF1A RASGEF1C RASIP1 RASL11A RASSF2 RASSF6 RBIS RBM14-RBM4 RBM20 RBM45 RBP5 RCAN3 RCSD1 RD3L RDX RELT RETNLB RETREG2 REV3L RFC5 RFPL3 RFX3 RGS4 RGS6 RHAG RHBDL3 RHNO1 RHOBTB2 RHOQ RHOV RIC8A RING1 RIPOR3 RMDN1 RMND1 RNASE7 RNASEH2A RNASEH2C RNASEL RNF11 RNF114 RNF130 RNF141 RNF144B RNF149 RNF150 RNF151 RNF169 RNF183 RNF187 RNF19A RNF2 RNF32 RNF39 ROPN1 ROS1 RPAP2 RPEL1 RPL24 RPL32 RPL37 RPL8 RPS13 RPS15 RPS16 RPS29 RPS3 RPS6KA4 RPUSD4 RRAGD RREB1 RRM2B RRP12 RRP1B RRP36 RSBN1 RSBN1L RSPH10B2 RSRP1 RTEL1 RTKN2 RTN4RL2 RTP1 RUNDC3A SAA2 SAA2-SAA4 SAA4 SACS SAFB SAG SAMD15 SAMD5 SAMHD1 SAMSN1 SAR1B SAYSD1 SBF1 SBK1 SBSN SCARA5 SCFD2 SCGB1A1 SCGB1D4 SCIMP SCIN SCML4 SCN8A SCP2 SCRG1 SCRIB SCRT2 SCX SDHB SDK2 SDS SEC14L3 SEC14L6 SEC24D SECTM1 SEH1L SEMA3G SEPTIN5 SERBP1 SERHL2 SERPINB1 SERPINB2 SERPINB5 SERPINB8 SERPING1 SERTAD2 SESN2 SFI1 SGMS2 SGTB SH2B2 SH3BGR SH3GLB2 SH3RF2 SHFL SHOC1 SHPK SIAH3 SIGLEC6 SIGLECL1 SIK2 SIRT6 SKOR2 SLA SLAMF6 SLC13A2 SLC13A5 SLC15A2 SLC16A10 SLC16A13 SLC17A7 SLC20A2 SLC24A2 SLC25A15 SLC25A30 SLC25A31 SLC25A4 SLC26A2 SLC26A4 SLC26A8 SLC28A2 SLC29A4 SLC30A10 SLC35A4 SLC35D3 SLC35F4 SLC35G5 SLC37A3 SLC38A10 SLC38A11 SLC38A9 SLC41A2 SLC44A1 SLC44A5 SLC49A4 SLC4A9 SLC6A11 SLC71A2 SLC7A11 SLC7A8 SLCO1B1 SLITRK3 SLX4 SMARCD1 SMCO4 SMG9 SMIM13 SMIM17 SMIM22 SMIM31 SMIM35 SMO SMPDL3A SMPDL3B SMR3B SMU1 SMUG1 SNAPC5 SNORC SNRPA SNTB2 SNTN SNUPN SNX16 SNX30 SOD1 SOFU1 SOX21 SP5 SPACA7 SPACDR SPAG11A SPAG17 SPAG4 SPATA31G1 SPC24 SPC25 SPDYE2 SPINK8 SPINT4 SPMIP7 SPOCK2 SPRING1 SPRTN SPRY4 SPTLC3 SREBF2 SRPK2 SSR1 SSUH2 ST6GAL2 ST8SIA3 STAT1 STAU2 STBD1 STIM2 STK17B STK25 STK38L STMN3 STMN4 STON1 STRA6 STRN3 STT3A STX3 STX8 STXBP1 STYK1 STYX SUCO SUGCT SUMO2 SUOX SVIL SYBU SYCP1 SYCP3 SYF2 SYNDIG1L SYNGAP1 SYNGR2 SYT12 SYT7 SYTL3 SYVN1 SZT2 TAC4 TACC2 TACSTD2 TAF12 TAF1A TAF4B TAF6L TAFA5 TAGLN TAMM41 TANGO2 TANGO6 TAS2R19 TAS2R20 TAS2R39 TAS2R40 TAS2R42 TAS2R46 TAS2R60 TAS2R9 TASOR TBC1D22A TBC1D24 TBC1D28 TBC1D8 TBL2 TBXA2R TCAF1 TCAP TCP1 TDRD12 TECR TENT4A TET1 TEX46 TFAP2E TFDP1 TFEC TFIP11 TFPI TFRC TGFBI TGFBR3 TGIF2-RAB5IF TGOLN2 THAP7 THOC1 THOP1 THRB THSD7A TIMM23B TIMP3 TINAGL1 TIPARP TK1 TLE6 TLL2 TLX3 TMC3 TMCO6 TMED10 TMED4 TMEM101 TMEM102 TMEM109 TMEM121B TMEM14B TMEM175 TMEM184B TMEM192 TMEM196 TMEM203 TMEM220 TMEM247 TMEM255B TMEM50A TMEM59 TMEM65 TMEM74B TMEM80 TMEM81 TMPRSS2 TMPRSS5 TMT1B TNFAIP6 TNFRSF10B TNFRSF13B TNFSF14 TNFSF15 TNP2 TNRC18 TNRC6A TNRC6B TNS2 TOGARAM1 TOM1L2 TOMM34 TOR1AIP2 TOX4 TP53INP2 TP53TG3D TPI1 TPT1 TRABD2A TRAF1 TRAF2 TRAK1 TRAPPC12 TREM1 TRIB2 TRIM21 TRIM35 TRIM49D1 TRIM49D2 TRIM63 TRIM64B TRIM72 TRIM77 TRIM8 TRIR TRMT112 TRPA1 TSBP1 TSC22D1 TSEN34 TSHZ1 TSKU TSLIG1 TSPAN11 TSPAN18 TSPAN2 TSPAN31 TSPAN33 TSPYL1 TSPYL5 TSSC4 TSTD1 TSTD2 TTC23L TTC24 TTC5 TUB TUBA3C TUBA4B TUBB2A TUBB2B TUBB3 TUBGCP2 TUSC3 TVP23A TWIST1 TWIST2 TXNDC17 TXNDC2 TYW1B UBA52 UBC UBE2D1 UBE2F UBE2U UBE2Z UBL4B UBN2 UBOX5 UBTF UCKL1 UCN UGT1A7 UGT2B11 UGT2B4 ULBP1 UNC13C UNKL UPF2 UPK1A UQCRC2 URGCP USP16 USP17L1 USP17L29 USP17L4 USP33 USP39 UTY VAMP7 VAT1 VCAN VCY VDR VEGFA VEZF1 VN1R1 VPS13D VPS35 VPS8 VWA5B2 WASF2 WASHC2C WASHC5 WDFY2 WDR24 WDR53 WDR62 WDR77 WDSUB1 WFDC11 WFDC6 WNK2 WNT10A WNT10B WNT2B WNT6 WNT8B WWC1 XIRP1 XKR7 XKR9 XPC XPOT XRCC5 YIF1B YIPF2 YME1L1 YWHAB YWHAZ ZBED2 ZBTB14 ZBTB26 ZBTB4 ZBTB47 ZBTB6 ZC3H11A ZC3H7A ZC3H7B ZCCHC9 ZDHHC14 ZEB2 ZFAND1 ZFAND3 ZFHX3 ZFP30 ZFP62 ZFY ZFYVE27 ZHX1 ZIM3 ZNF12 ZNF135 ZNF141 ZNF177 ZNF180 ZNF195 ZNF234 ZNF236 ZNF251 ZNF263 ZNF276 ZNF285 ZNF300 ZNF302 ZNF304 ZNF317 ZNF326 ZNF329 ZNF33A ZNF37A ZNF383 ZNF385A ZNF414 ZNF417 ZNF43 ZNF444 ZNF483 ZNF484 ZNF512 ZNF540 ZNF550 ZNF551 ZNF552 ZNF557 ZNF563 ZNF567 ZNF581 ZNF613 ZNF621 ZNF648 ZNF684 ZNF697 ZNF699 ZNF71 ZNF738 ZNF772 ZNF773 ZNF776 ZNF79 ZNF852 ZNF860 ZNF862 ZNF880 ZNF891 ZNF98 ZNF99 ZNG1B ZNG1E ZNHIT2 ZNHIT3 ZNRD2 ZNRF1 ZPLD1 ZSCAN1 ZSCAN25 ZYX
